Paper: PMC11350455
Gene lists read by software from the paper's tables and supplementary files (Rummagene). Names were converted to human gene symbols, whatever the organism studied; row order is not kept.

Column: mmc1.pdf-40-Unnamed_7
Genes (11): MMP1 MMP23B MMP14 MMP10 TWIST2 MMP19 MMP11 ZEB1 MMP2 MMP28 MMP9

Column: mmc1.pdf-41-Unnamed_12
Genes (14): PSMB7 PSMB6 TAP1 ERAP2 TAPBP PSMB10 PSMB3 TAP2 PSMB5 PSMB2 PSMB9 ERAP1 PSMB8 PSMB4

Column: mmc2.xlsx-TableS1-Table_S1_Differential_expression_analysis_result_between_P2_3_and_P1_4_subtypes_related_to_Figure_1
Genes (65): G6PD SLC25A6 ADAM10 PTPN23 XRCC6 AK1 UBAP2L RCN2 CDH1 PPP1R21 ITFG1 FASTKD4 GATAD2B PGM2 PAPSS1 RAB3D CYCS RPRD2 CHGA SCG3 F10 GC DHX40 MAN1A1 GSTM1 GRPEL1 IRF6 TCEA1 HNRNPL CLYBL TUBB6 HDGF GSN NPDC1 ATP9A SORD IDH2 MACF1 ATP6V0A1 SNW1 SF3B1 DDI2 NNMT PARP1 MACROH2A1 SNX5 TIMM29 KLC4 MACROH2A2 CDIPT MINDY1 TERF2IP ABHD11 ZRANB2 PIN1 WRNIP1 STAB1 DOP1B SMC3 LMNB2 ZC3HAV1 SCG5 HNRNPA3 FUBP1 PACS1

Column: mmc3.xlsx-TableS2-Table_S2_Differential_expression_analysis_between_PanNET_and_normal_pancreas_tissue_related_to_Figure_5
Genes (988): CTSC ANK1 CAND2 CMAS CNTN1 VPS13C MOV10 FUCA1 NEDD8-MDP1 LGALSL VAMP2 RPA1 RCN2 EDC4 GUSB ACYP2 TCOF1 ATP2A3 DPP4 C4A NECAP1 USP47 SLC30A9 MRPL4 FLNC GSN MAP1S PAIP1 PCSK1 AEBP1 SF3B6 IFT27 SCG3 ENO2 DCAKD UBE2I SCRN1 QSOX2 GPD1 MTA2 NNMT GOLIM4 DHX36 PRUNE1 KPNA3 SERPINA1 DPYSL3 ACSL1 SMAP2 EPM2AIP1 RABGGTA INA DHX30 SPG21 USP11 ITIH1 SDSL MRPL24 IGFBP7 ANK2 YWHAG PNPLA6 STX12 LNPEP CPE FBXO22 AAK1 NECAP2 CBX3 NELFB AGO1 RAB3A CCDC93 PPP2R5E COL6A1 FSCN1 KHSRP H1-10 KNG1 CTSB TM9SF1 SLC4A1 TBCD SERPINC1 CD59 SYT5 POLR2A HOOK2 C5 MFN2 CHGA TMEM11 APOD GRSF1 GDPD1 B3GAT3 NHERF2 A2M LSM3 EPX HEXB HNRNPDL PKN2 U2SURP BASP1 SLTM GGT5 CLIC1 UBXN6 GBP1 TRAPPC3 LSP1 GCH1 HEXA RAB39B CHD4 SARM1 ARHGAP17 GDI1 ALCAM POSTN ITGB5 CUL1 EXOC1 GNB2 TUBA4A PCOLCE SNW1 HEXIM1 PPP1R12A ATP2B1 MRPS27 NISCH MCF2L RHBDD2 PIP4K2C SCIN WASHC5 AK1 NEO1 ATAD1 MPO LSM8 PDLIM4 LTBP4 MRPS16 DBN1 SCG2 PRRC2A ARMC1 RANGAP1 HCLS1 SORL1 UBE2Z DDX24 LAS1L PPP1R21 SORBS3 TGFB1I1 ITPR1 DLGAP4 SNX27 ADISSP FKBP8 METTL3 SLC25A46 LSR RAB3GAP1 COMMD10 STAT5B DCTN4 TMOD1 HDAC2 NAGA C8A NHP2 COLGALT1 EPB41L2 APOB CDC73 DDX46 GET3 TRMT10C KIF5C LCLAT1 C6 ME2 CPNE1 TOP2B GGH F10 CRYBA2 POFUT2 PPP2R5D MAP2K1 PGM5 SNAP25 FMOD RANBP3 USP39 SRSF10 SCAMP1 PDIA3 RPH3AL CNPY4 TAP1 ARX SEC23A DPYSL2 AGPAT1 RPA3 PPP4C FXR1 CYP51A1 RAB8B ORM2 TAPBP YWHAH ADSS2 CRMP1 SMARCA2 GRIPAP1 PSMB9 SAFB2 CSTB TLN1 GDA OCRL TSLIG3B AHSG RAD50 ADNP COL6A2 AP2A1 AFM ARMCX1 PBDC1 MFAP4 APOA1 GTF2I HDGFL3 GMPR2 KIF21A SERPIND1 POFUT1 HDAC1 PDXP CADM1 SMC3 CDK5 WFS1 NSUN2 PALLD AP1G2 LYZ DOP1B PPP6R1 HIP1R THOC2 PRTN3 CRIP2 FAM91A1 PLGRKT PRPF3 C1QC SUSD2 MDK GCLM SERPINB9 RMDN1 MOCS3 SIN3A SV2A CPD LRP1 LIMCH1 CRIP1 ARL3 HSPBP1 ANP32E PHIP SERPINF1 SSRP1 GAPVD1 FKBP9 HMGN5 ARPC5L ERH DNM1 POLR2B ITPA NFASC APOC3 CERS2 IMPA1 ABCB1 ABCB7 GNG2 CADPS PPP1CC PAFAH1B3 HCFC1 CACYBP HNRNPA0 RANBP2 STOM ATP8A1 MRPL27 INF2 NT5DC3 ACTN1 PDK3 MATN2 EPB41 RAD21 ATP6AP2 PCSK1N GATD1 NCOA5 AGO3 SUPT16H RRP12 SYAP1 ATP6V0A1 PFDN1 PPP1CA TEX10 TCERG1 PFKP WBP11 TOMM34 CTSZ CSTF1 SERPINE2 FBLL1 UBE2O SERPINA6 UBA2 PSPC1 CDKN2AIP MAPRE1 COG7 ZNF326 RAB35 CIAPIN1 RPS6KA3 DIAPH2 SLC3A2 RASA4 IRF2BPL PMVK IGH VWA5B2 SF3A2 CHGB DUT EPN1 HSPA4L ACSL3 FBN1 PPL TMEM63C LXN ARHGEF1 TTC1 GC GNAO1 RABGAP1 DPP7 MRPL23 RAB4B PNKP RAB3C OSBPL1A CAST MSH2 CLU SIL1 GBA1 RAE1 TMX4 RUFY1 LGALS3BP ATE1 SNX4 IGFBP3 PUM3 CAV1 LGMN XTBD1 TUBB3 PLOD1 ITGAV MYLK F13A1 LMO7 PELP1 SEPTIN10 EPB42 PON1 MAPK14 MUC13 DPT SAE1 HLA-A RBM17 DCPH1 CSTF3 MNDA EPB41L3 MYL9 FHL1 DYSF APOH PLAA CSTF2 MAN1A1 CP ARMCX2 HBA2 PXN NRDC VWF WRNIP1 MAOB LSS KIF3A OGDHL KANK2 MVK CPOX MXRA7 GPKOW KIF3B ABI3BP PFKFB2 TAGLN3 ANXA7 COMMD5 COMMD3-BMI1 PCSK2 RBP4 ALYREF C4BPA SLC7A2 DDX42 SLC7A8 LTBP2 TMEM65 MAP1A CUL4A BPGM FLAD1 RUNDC3A SGSM1 CFB ATP6V0D1 BCAS2 WDR5 TXNRD1 UBXN7 MACF1 CPSF3 MRPS26 ATP6V1G1 ARPC1B HSPH1 PECAM1 GPRIN1 CPLX2 SURF1 APOO PPM1A LUM SUGT1 WASL URB1 PRCP APOA2 SFXN1 RIOX1 COL1A2 RNF213 CAVIN1 PIN1 C8G SMARCE1 MBLAC2 CERT1 HLA-DQB1 VAT1 PTPRN2 SAP18 SCGN RALGAPB BST1 PGRMC1 COG6 ESYT2 STRN4 NUP210 TRIM28 FIP1L1 OLFML3 PLEK ME1 SPINT2 DNM1L ALDOC FLII EPS15L1 CZIB LAMA4 AKAP9 ITGA2 RTN1 ATP6V1E1 FASTKD4 RAB25 APP PAM DST DMXL2 LMCD1 KCTD12 LANCL2 CUL2 CPSF1 MRPL21 TPP1 PIGT CLPTM1 RING1 SERPINI1 UBE3A GLRX SYN1 CLEC11A LRPAP1 CD200 EXOSC4 SMAD2 XPO4 QDPR SNAP29 ITGB1 SRSF9 SYP SIPA1L3 HTATSF1 GNA11 NEBL CLPP TP53BP1 ATXN10 IGF2R SNRPF ATPAF2 LMOD1 MEST NUP160 TF RPA2 BCL2L13 OAT RAD23A LSM7 CALD1 AMBP RUFY3 SAFB ASAH1 TBCC MAP2 LARS2 OLFML1 OGN AKAP12 ATPAF1 PBXIP1 RNF20 NPDC1 ZYX NASP PPM1G PDLIM2 NUDT2 NFS1 GNAQ PDLIM3 MYO6 ASPH KIF13B FGA ARL15 ENG OAS3 CNRIP1 SH3KBP1 MRPL55 HK1 LIPA NOL3 ITGA1 OGFR DDX21 TBC1D13 ATRX PTK7 THOC6 SF3B4 PTPRC PAPOLA SERPINF2 NUP107 PCBD2 PANK4 H2BC1 BGN VPS16 TOM1L2 ATP6V1B2 SNAPIN IGL DNAJC13 MFAP2 VASP PSIP1 DCD SPTA1 LTBP1 ATP6V1A SLC25A12 TAGLN RIC8A MYOF G6PD TTN CST3 MCU STX1A NUP133 PRAF2 MICAL1 DIABLO AMPD2 KLC2 PPP1R1A DDX23 COG5 GPX3 AHSA1 HS1BP3 GNPDA1 SGTA SMARCA5 FKBP5 TRAPPC5 NEU1 RCN3 WNK1 ARPC5 IGK ASPN ARFGEF1 B2M CFI MCAM PFN2 SEPTIN6 DNAJA2 ABLIM1 PTGES3 PRPF31 SLC2A1 MSI1 TSFM COMMD4 LAMB2 WAC POLR2E TERF2IP PDE4DIP ATP6V1F CAPZA2 AGT ATP6V1H DCPS DYNLT3 OSTF1 FAM169A FKBP15 KLKB1 WDR77 WDR13 THBS2 GLS RAN APOE FBLIM1 AK4 BAZ1B ATOX1 NUP98 CAMK2D CYB5R3 SELENOP VTN NUCB1 CD14 GNE PPID COG1 SUOX WDR7 NXF1 TIMP1 ENPP4 TBL1XR1 TNXB NAPB HLA-DPA1 ISG15 STUB1 TWF2 SNRPD3 GNB4 PCYOX1L GNA13 ASPSCR1 NCAM1 DSG2 P4HTM SEH1L MYH10 NOP10 SPTLC1 F12 AIP PIGS DMTN FBLN1 PGLYRP2 COL12A1 MYO5A PDLIM7 AQR RAB12 HACD3 DDC PEX11B SERPING1 PPP1R8 SMOC1 GNB1 PVR SYT7 WASHC4 ANP32A MYEF2 SLC25A4 F2 SIAE NUDT16L1 PREPL MRPS18B ACE SPTB TOMM40 G3BP2 ATP9A C9 ERC1 UBQLN2 MECP2 EVL RNMT EMILIN1 VPS26B GNAZ CPPED1 FERMT3 NEK9 GLB1 DOCK7 CDC50A ELAVL1 KIF1A NCBP1 TPMT UBTF PSMB10 FASN ISCU SART1 FBLN5 APIP HNRNPH2 SDF4 HECTD4 VWA1 IRF2BP1 MPRIP KIFBP FOXK1 ITIH2 PLG LMNA PTPN6 GDAP1 MAGED2 THOP1 NES STAT1 COL1A1 STMN1 NEXN MRPL13 PRPF39 EEA1 CACNA2D2 CORO1A THY1 NUP85 C4B CBX1 QNG1 CDC42BPB EPS15 RANBP6 PYGL PTPN11 NAP1L1 MRPL37 NF1 APEX1 FAM120B TGFBI GMFB RAB3B ELOC C7 C1QB GGA2 SLK MMRN1 CCDC22 M6PR CPSF2 CKAP5 C8B PPP3CA ZNF638 POGLUT1 PPM1B ABCD3 PKLR CSTF2T GEMIN5 HPX IL16 TOR1A NAE1 CAMK2B XRCC1 SMS SART3 RPRD1B KDM1A EML1 TMED8 COL14A1 PIGK DFFA MACROH2A2 PITRM1 EFEMP1 CDH13 ACYP1 ENPP2 HNRNPK C1R ALKBH5 ACOT7 PLD3 GPC6 EEF1A2 SLC2A13 ITFG1 QPCT MAN2B2 APOA4 OGT PPP1R9B SUPV3L1 HBB VGF TBCB TRNT1 LAMTOR2 TAGLN2 NUDT16 COPG2 SNX1 MAPRE2 GIT1 ELP3 LZTFL1 RAVER1 RAP1GAP2 MBNL1 PRPF6 H3C1 ELOB TPM1 PROS1 BAG2 ENTPD1 WDFY1 HSPA12A PTBP2 SYNPO NOVA2 NUP88 SNX17 SEC22B ABHD12 CLPB SPARC MAPRE3 CDS2 CETN2 MYH11 STXBP1 TNPO3 TCEAL5 STX7 HBG1 TCF25 SNX3 IFI16 GFM2 XPO7 ASCC3 TOR1AIP2 LOXL4 PDGFRB PFKM VKORC1 HLA-C GRN FXR2 PTPRN PLRG1 VPS33B SCPEP1 OPTN GNAI1 MSI2 WNT4 RHOT1 CYGB RAP1GDS1 MACROH2A1 ABR PLXDC2 MYH14 HBD HDGFL2 FUCA2 MMS19 PPP1R12C GM2A NPNT PLBD2 PLCXD3 PRKAR2B TSG101 SRBD1 ARFIP2 NENF CARM1 BAG1 MAPT STX16 NEMF FCSK ARHGDIB

Column: mmc4.xlsx-TableS3-Unnamed_1
Genes (72): LNPEP C5 TUBB3 MVK MAOB VKORC1 CYP51A1 CDC42BPB TUBA4A FGA VAMP2 ENG CAMK2B IMPA1 PSMB10 ENPP2 SNAP25 CD14 KLKB1 ITGA2 HDAC2 MPO ITGB5 MAP2K1 CLU MAPK14 SLK PLG PDGFRB CACNA2D2 SERPINC1 CD200 RPS6KA3 ENTPD1 ITGAV GC ACE SLC25A4 CTSZ GLS MYLK TOP2B C1R ABHD12 F10 PKN2 CUL4A NNMT CDK5 P4HTM STAT5B ABCB1 DDC CARM1 ATP6V1B2 PSMB9 NAE1 VWF HBB GCH1 KDM1A ISG15 TXNRD1 DPP4 APP F2 AAK1 HBA2 ITGB1 FASN ITPR1 HDAC1
